Paper: PMC11628369
Source: Rummagene, which extracts columns of genes from supplementary tables. Genes are given as human symbols even where the study used another organism, and not in the table's order.

Column: fonc-14-1499140.nxml-Table_4-Unnamed_0
Genes (6): DDX53 TP53 SOX2 UCHL1 GAGE7 MAGEA1
